Paper: PMC8119408
Gene lists read by software from the paper's tables and supplementary files (Rummagene). Names were converted to human gene symbols, whatever the organism studied; row order is not kept.

Column: 41598_2021_Article_89621.nxml--Target
Caption: The secondary screening of the antibodies consisted of two levels: (**1**)  List of shortlisted therapeutic antibodies and their specificsIL17ACD38TNFSF11AXLCTLA4ERBB2MS4A1FAP
Genes (8): AXL, CD38, CTLA4, ERBB2, FAP, IL17A, MS4A1, TNFSF11
